Paper: PMC7717725
Source: Rummagene, which extracts columns of genes from supplementary tables. Genes are given as human symbols even where the study used another organism, and not in the table's order.

Column: medi-99-e23153-s004.docx-0-Name
Caption: Supplemental Digital Content
Genes (363): ACO1, ACSM5, ACSS3, ACTG2, ACVR1C, ADAMTS1, ADAMTS5, ADH1A, ADH1B, ADH1C, ADH5, ADHFE1, ADIPOQ, ADM, ADRA2A, ADRB2, AK5, AKR1C1, AKR1C3, ALDH1A1, ALDH2, ANGPT1, ANGPTL4, ANLN, ANXA1, AOC3, AOX1, AP1M2, ASPA, ASPM, ATAD2, ATP1A2, AURKA, BAMBI, BBOX1, BGN, BHMT2, BIRC5, BLM, BMP2, BMPER, BRIP1, BUB1, BUB1B, C6, C7, CAT, CAV1, CAV2, CCL28, CCNA2, CCNB1, CCNB2, CCNE2, CCR7, CD34, CD36, CDC20, CDC25C, CDC45, CDC6, CDC7, CDCA2, CDCA5, CDCA8, CDK1, CDKN1C, CDKN3, CEACAM6, CENPF, CENPM, CENPU, CEP55, CFB, CFD, CFH, CHEK1, CHRDL1, CHST11, CIDEC, CITED1, CKS2, CLDN4, CLDN5, CLDN7, CLDN8, CLEC3B, CMA1, CNN1, COL10A1, COL11A1, COL14A1, CRTAP, CTSG, CXCL10, CXCL11, CXCL12, CXCL13, CXCL14, CXCL2, CXCL9, CXCR4, DCN, DEPDC1, DGAT2, DLC1, DLGAP5, DPP4, DPT, DST, DTL, DUSP1, DUSP6, E2F8, EBF1, ECHDC1, EDN2, EDNRB, EFEMP1, EGR1, EGR2, EGR3, ENPP2, ESRP1, EXO1, EZH2, EZR, F10, F13A1, F3, FABP4, FADS2, FAM13A, FBLN5, FGF10, FGF2, FGF7, FGFBP2, FLRT2, FMOD, FN1, FOS, FOSB, FOXM1, FOXO1, FSTL1, FXYD1, FZD4, GALNT6, GATA3, GBE1, GBP5, GHR, GINS1, GINS2, GNAI1, GNG11, GPAM, GPC3, GPD1, GPIHBP1, GPX3, GYG2, H1-5, H2AC13, H3C2, H3C4, HADH, HBA2, HBB, HJURP, HMMR, HOXA5, HOXA7, HPSE2, HSD11B1, HSD17B6, IBSP, IDH2, IFI30, IFI6, IGF1, IGFBP6, IL33, IL4I1, IL6, INHBA, ISG15, ITGA7, ITSN1, KIF11, KIF14, KIF15, KIF18A, KIF20A, KIF23, KIF26B, KIF2C, KIF4A, KIFC1, KIT, KLB, KLHL13, KNL1, KPNA2, KRT14, KRT8, LAMA2, LAMA4, LAMB3, LAMC1, LEP, LIPE, LMNB1, LMOD1, LPAR1, LPL, LRP8, LYVE1, MAL2, MAOA, MAOB, MAPK10, MCM10, MCM2, MCM4, MELK, MFAP2, MFAP4, MGLL, MKI67, MLXIPL, MME, MMP1, MMP11, MMP12, MMP13, MMP9, MMRN1, MND1, MRAP, MUC1, MUCL1, MX1, MYBL2, MYH11, NCAPG, NDC80, NEK2, NHERF1, NOSTRIN, NPY1R, NPY2R, NPY5R, NR3C1, NR3C2, NRN1, NTF4, NTRK2, NUF2, NUP210, NUSAP1, OAS1, OAS3, OASL, OGN, OIP5, OMD, ORC6, OXTR, P2RY12, P2RY14, P4HA3, PAFAH1B3, PBK, PCK1, PCLAF, PCOLCE2, PCSK5, PIK3C2G, PLAAT3, PLIN1, PLPP1, PLPP3, PPARG, PRC1, PRKAR2B, PRNP, PROS1, PTGDS, PTGER3, PTH1R, PTTG1, PTX3, PYCR1, RACGAP1, RAD51, RAD51AP1, RAD54L, RASD1, RBPMS2, RECK, RECQL4, RELN, RGS1, RHOJ, RRM2, RSAD2, S100A7, S100B, S1PR1, SAA1, SACK1D, SDC1, SELENOP, SGCE, SGCG, SH3D19, SHCBP1, SKA3, SLIT2, SLIT3, SOCS2, SOD3, SORBS1, SORD, SPAG5, SPC25, SPINT1, SPP1, SPRY1, SPRY2, SSPN, ST14, TACC3, TCN1, TDO2, TF, TFAP2A, TFPI, TGFBR2, TGFBR3, TK1, TMEM132A, TMOD1, TMT1A, TNNT3, TOP2A, TPD52, TPX2, TRIP13, TTK, TYMS, UBE2C, UBE2S, UBE2T, UGP2, UHRF1, VEGFD, WNT11, ZBTB16, ZFP36, ZWINT

Column: medi-99-e23153.nxml--Gene
Caption: then selected as hub genes, namely, Cyclin-dependent kinase 1 (CDK1), Cell division cycle protein **2**  Hub genes with high degree of connectivityCDK1CDC20CCNA2CCNB1CCNB2BUB1BUB1BCDCA8TOP2AKIF11
Genes (10): BUB1, BUB1B, CCNA2, CCNB1, CCNB2, CDC20, CDCA8, CDK1, KIF11, TOP2A

Column: medi-99-e23153-s001.docx-0-Name
Caption: Supplemental Digital Content
Genes (675): AADAC, AASS, ABCA5, ABCA6, ABCA8, ABCA9, ABCD2, ABI3BP, ACACB, ACADL, ACKR1, ACO1, ACSM5, ACSS3, ACTG2, ACVR1C, ADAMDEC1, ADAMTS1, ADAMTS5, ADD3, ADH1A, ADH1B, ADH1C, ADH5, ADHFE1, ADIPOQ, ADM, ADRA2A, ADRB2, AEBP1, AIM2, AK5, AKAP12, AKR1C1, AKR1C3, ALDH1A1, ALDH1L1, ALDH2, AMOTL2, ANG, ANGPT1, ANGPTL1, ANGPTL2, ANGPTL4, ANGPTL7, ANKRD22, ANKRD29, ANKRD35, ANLN, ANTXR2, ANXA1, ANXA3, AOC3, AOX1, AP1M2, APCDD1, APOBEC3B, APOD, AQP1, AQP7, AREG, ASPA, ASPM, ATAD2, ATOH8, ATP1A2, ATP2C2, AURKA, BAIAP2L1, BAMBI, BBOX1, BCHE, BDH2, BGN, BHMT2, BIRC5, BLM, BMP2, BMPER, BRI3BP, BRIP1, BUB1, BUB1B, C16orf89, C1QTNF7, C1orf115, C6, C7, CA3, CA4, CALB2, CALML5, CAPN6, CAPS, CASQ2, CAT, CAV1, CAV2, CAVIN2, CCDC3, CCDC80, CCL28, CCL7, CCN4, CCN5, CCNA2, CCNB1, CCNB2, CCNE2, CCNG1, CCR7, CD248, CD34, CD36, CDC20, CDC25C, CDC45, CDC6, CDC7, CDCA2, CDCA5, CDCA8, CDK1, CDKN1C, CDKN3, CDO1, CEACAM6, CELF2, CENPF, CENPM, CENPU, CEP55, CFB, CFD, CFH, CFL2, CHEK1, CHL1, CHRDL1, CHST11, CIDEC, CITED1, CKMT2, CKS2, CLDN4, CLDN5, CLDN7, CLDN8, CLEC3B, CLIC2, CLIP4, CLMP, CMA1, CNN1, CNRIP1, COL10A1, COL11A1, COL14A1, COMP, COXFA4L3, CPE, CPED1, CRIM1, CRTAP, CRYAB, CRYBG3, CSN1S1, CTHRC1, CTNNAL1, CTSG, CTTNBP2, CXCL10, CXCL11, CXCL12, CXCL13, CXCL14, CXCL2, CXCL9, CXCR4, CYB561, CYBRD1, CYYR1, DCLK1, DCN, DDIT4L, DDR2, DEFB132, DENND2A, DEPDC1, DGAT2, DLC1, DLGAP5, DLK1, DMGDH, DNAJB4, DNASE1L3, DOCK11, DPP3, DPP4, DPT, DSP, DST, DTL, DUSP1, DUSP6, E2F8, EBF1, ECHDC1, ECHDC3, ECM2, ECRG4, EDN2, EDNRB, EFEMP1, EFNA4, EGFLAM, EGR1, EGR2, EGR3, EHBP1, ELF3, EMCN, EMP1, EMX2, ENC1, ENPP2, EPN3, EPYC, ERP27, ESM1, ESRP1, EXO1, EZH2, EZR, F10, F13A1, F3, FABP4, FADS2, FAM107A, FAM110A, FAM13A, FAM162B, FAM3B, FAT4, FAXDC2, FBLN5, FERMT2, FGF10, FGF2, FGF7, FGFBP2, FHL1, FLNC, FLRT2, FLVCR1, FMO2, FMOD, FN1, FOS, FOSB, FOXM1, FOXN3, FOXO1, FREM1, FSTL1, FXYD1, FZD4, G0S2, GABRP, GALNT6, GATA3, GBE1, GBP5, GDF10, GFUS, GGTA1, GHR, GINS1, GINS2, GJB2, GLYAT, GNAI1, GNG11, GPAM, GPC3, GPD1, GPIHBP1, GPR146, GPR34, GPRASP1, GPRC5A, GPX3, GRHL2, GSN, GSTM5, GULP1, GYG2, H1-5, H2AC13, H3C2, H3C4, HADH, HBA2, HBB, HJURP, HLF, HMGB3, HMMR, HOXA5, HOXA7, HOXC10, HPSE2, HRCT1, HSD11B1, HSD17B11, HSD17B6, HSPB2, HSPB7, IBSP, ID1, ID4, IDH2, IDO1, IFI30, IFI6, IGF1, IGFBP6, IGSF10, IL33, IL4I1, IL6, INAVA, INHBA, ISG15, ITGA7, ITIH5, ITM2A, ITSN1, JAM2, JPT1, KANK1, KBTBD11, KCNK1, KCTD12, KIF11, KIF14, KIF15, KIF18A, KIF20A, KIF23, KIF26B, KIF2C, KIF4A, KIFC1, KIT, KLB, KLF4, KLHL13, KNL1, KPNA2, KRT14, KRT8, LAMA2, LAMA4, LAMB3, LAMC1, LAMP3, LARP6, LDB2, LDHB, LEP, LGALS12, LHFPL6, LIFR, LIPE, LLGL2, LMNB1, LMOD1, LPAR1, LPL, LRFN5, LRP8, LRRC59, LRRN3, LRRN4CL, LSR, LVRN, LYVE1, MAB21L1, MAL2, MAMDC2, MAOA, MAOB, MAPK10, MAPK13, MATN2, MB, MCM10, MCM2, MCM4, MEDAG, MEIS2, MELK, MEOX1, MEOX2, MEST, MFAP2, MFAP4, MGLL, MKI67, MLXIPL, MMD, MME, MMP1, MMP11, MMP12, MMP13, MMP9, MMRN1, MND1, MRAP, MRGPRF, MT1M, MTARC1, MTURN, MUC1, MUCL1, MX1, MYBL2, MYH11, MYOC, MYOM1, MYZAP, NAP1L5, NAV3, NCAPG, NDC80, NDN, NDRG2, NEK2, NFKBIE, NHERF1, NIPSNAP3B, NLGN1, NMT2, NNAT, NOSTRIN, NPY1R, NPY2R, NPY5R, NR2F1, NR3C1, NR3C2, NRN1, NTF4, NTRK2, NUF2, NUP210, NUSAP1, OAS1, OAS3, OASL, OGN, OIP5, OLFML1, OMD, ORC6, OSR1, OXTR, P2RY12, P2RY14, P4HA3, PAFAH1B3, PALM, PALMD, PAMR1, PBK, PCDH17, PCDH18, PCK1, PCLAF, PCOLCE2, PCSK5, PDE2A, PDE8B, PDGFD, PDGFRL, PDK4, PDZD2, PDZK1, PDZRN3, PI16, PID1, PIK3C2G, PIP4P2, PKMYT1, PLA2G4A, PLAAT3, PLAGL1, PLIN1, PLIN4, PLP1, PLPP1, PLPP3, PLSCR4, PPARG, PPEF1, PPP1R14A, PPP1R1A, PRAME, PRC1, PRG4, PRKAR2B, PRNP, PROS1, PTGDS, PTGER3, PTH1R, PTN, PTTG1, PTX3, PYCR1, RAB25, RACGAP1, RAD51, RAD51AP1, RAD54L, RAI2, RASD1, RASSF9, RBMS3, RBP4, RBP7, RBPMS2, RECK, RECQL4, RELN, RERGL, RGL1, RGN, RGS1, RGS2, RHOBTB3, RHOJ, RHOXF1, RND3, ROR1, RRM2, RSAD2, RSPO3, RTKN2, RUNX1T1, S100A14, S100A7, S100B, S100P, S1PR1, SAA1, SAA2, SACK1D, SASH1, SCARA5, SCN4B, SDC1, SDS, SELENOP, SEMA3C, SEMA3G, SERINC1, SESN1, SFRP1, SGCE, SGCG, SGK2, SH3BGRL2, SH3D19, SHCBP1, SIK2, SKA3, SLAMF8, SLC16A3, SLC16A7, SLC19A3, SLC22A3, SLC2A1, SLC7A10, SLC7A5, SLIT2, SLIT3, SOBP, SOCS2, SOD3, SORBS1, SORD, SOX11, SOX17, SPAG5, SPART, SPC25, SPINT1, SPP1, SPRY1, SPRY2, SQLE, SRPX, SSPN, ST14, SUCLA2, SULF1, SYNE3, SYNM, TACC3, TAP1, TCEAL7, TCN1, TDO2, TESC, TF, TFAP2A, TFPI, TFPI2, TGFBR2, TGFBR3, THRA, THRSP, TIGIT, TIMP4, TK1, TLCD1, TMEM100, TMEM132A, TMEM220, TMEM37, TMOD1, TMT1A, TMTC1, TNFRSF12A, TNFSF4, TNMD, TNNT3, TNXB, TOP2A, TOP6BL, TPD52, TPPP3, TPX2, TRARG1, TRIP13, TSHZ2, TSPAN7, TSPAN8, TTK, TUBB3, TWIST2, TXNIP, TYMS, UBD, UBE2C, UBE2S, UBE2T, UGP2, UHRF1, UNC5B, VEGFD, VGLL3, VIT, WIF1, WNT11, ZBTB16, ZCCHC24, ZFHX4, ZFP36, ZNF106, ZWINT
